Source: Rummagene, which extracts columns of genes from supplementary tables. Genes are given as human symbols even where the study used another organism, and not in the table's order.

Genes (1108): BAIAP2L1, PREP, RASSF8, PTPN11, SF3A3, ANKMY2, SHPK, RTN1, PTBP1, TMPO, YWHAE, RPN2, PICALM, IRGQ, FKTN, NSF, HARS1, ZNF622, PRMT2, ME3, STXBP2, PRKAR1A, CLASP2, STXBP5L, DDX49, XRN2, CORO1B, GHDC, PIK3R3, PRDX2, TXLNA, PRKAR2A, STRN4, WDR37, SEPTIN11, UBAP2L, ATP6AP1, IFIT5, TRMT13, EIF4A1, IFT56, TTC38, SLC44A1, TRIM27, NISCH, ALG2, MIGA2, TNPO1, NARS1, ACADVL, SSB, WIPI2, CBS, ERO1A, IMPDH1, MERTK, GLS, PRUNE1, TBC1D4, NCEH1, AIFM1, GDAP2, RAD9A, CORO1C, IDS, EXOC4, SCP2, RIPK1, NUP58, KAT8, MVP, DLD, MTMR14, RANBP3, TUBB6, HACL1, CLINT1, HNRNPH2, SLC38A2, RAB3GAP1, COPA, TXNDC5, ULK3, ST8SIA5, YPEL3, KBTBD4, EPHX1, TPM3, UBE2O, RSPRY1, SRP54, TUBA4A, EIF4G3, CASP8, NT5DC3, FTO, TBC1D15, PIAS4, PHF20L1, RARS2, MAT2A, EPHX2, TRIT1, NACC1, DTL, CD63, ARFGAP3, HNRNPUL1, ACAD9, DHX15, UTP15, STK3, HMGN5, TOMM70, PRPF31, TAF7, EDC3, EIPR1, PNKP, LIG1, CLPB, PSMC1, MSH2, SMARCE1, MCM4, IRAK4, NRBP1, ERP44, ENDOD1, FUBP3, DDX5, CAT, SNX8, TSLIG3A, CCM2, TSEN2, MST1R, ACTN4, DNPEP, UQCRC1, TXNRD2, FANCI, TUBB, IMPDH2, PRORP, APIP, TRIM28, AP2A1, PSMC6, USP5, RBBP4, HNRNPL, RABGGTA, HACL2, PSPC1, AHCYL2, NMT1, MAVS, POMGNT2, PFKL, LIMA1, ACSF3, CTTNBP2NL, AKT2, PPP6R3, UBA6, TOR1AIP2, DDX23, GCA, NELFCD, POGLUT2, MRE11, LSP1, ABCE1, HSPA4, RETSAT, DLST, LSM14A, ALPL, WDHD1, PIP4K2A, TUFM, TUBB8, HNRNPR, UAP1L1, HMGCS1, SCPEP1, MED27, LARP6, TBC1D23, PGM1, STXBP3, UFSP2, SHMT2, USP10, ZC3HAV1, APMAP, CTTN, PFKFB4, SAMHD1, DKC1, USP14, KRT1, LCMT2, DDI2, MGST2, CCT5, CROT, ALDH7A1, PCYOX1L, PRSS3, BCCIP, FAM114A1, LGALS3BP, EPB41L1, MTOR, EIF3F, MSH6, RUVBL1, ITPKA, JMJD6, GSDMD, TRAP1, DPYSL2, SNX21, GPT2, FBXO30, ARSB, KPNA3, NAP1L4, PPP1R42, RARS1, MMUT, RPA1, QRICH1, SDHA, ENPP4, PSMD5, SHTN1, TRPM2, ADD3, VPS4A, ACP2, HADHA, POFUT2, PRDX1, POLE, DDX20, IRF3, PATL1, USP30, EIF2B4, PAK2, KLC1, ACOX1, PSMD3, HSDL2, KPNA4, LPCAT2, HGH1, IQGAP1, RCC2, DCPH1, CARS2, TUBB2A, THUMPD3, PPAT, SCYL2, SMARCD1, PIP4K2C, MAGED2, SUFU, UAP1, EFTUD2, TNPO2, XPNPEP1, ERO1B, FDXR, SNX17, BBS4, SORBS2, ARMC6, USP39, LPCAT1, PACSIN3, CTNND1, NAE1, ACP3, SRP72, DHX9, SLC1A3, ARHGEF3, SRP68, CSDE1, CDK9, HAT1, NUDT12, SESN2, CD46, STXBP1, IFRD1, CSK, KDM3B, RNF167, EIF5, PLAA, ME1, CALU, PPP5C, STK38, WRNIP1, CDC37, CKAP4, STK4, INTS14, POLR1E, RBCK1, ZFP36L2, TMX1, LONP1, VPS33B, CYP21A2, EPB41L2, SF3A1, COPB2, ZNF207, FKBP5, SEPTIN10, ABHD16A, UCKL1, EARS2, SNX1, TUBB4A, CORO2A, SRPRA, MAN2B1, FUCA1, DYNC1H1, CDC5L, SETD7, TKFC, ARSA, ANXA5, HSPD1, CALR, RAP1GAP, HSP90B1, RMDN3, LAMP1, RBM39, DCP1A, ARRDC1, TTI1, CCNA2, ASPH, EIF3D, SAMM50, SHMT1, C5orf15, RAB3IP, OPTN, GRWD1, CFL1, DDX19B, GPKOW, PRPF3, SACM1L, CLTC, NUCLEOLIN, SERPINB6, CLN5, CS, ITGA7, GATB, NSUN5, TJAP1, APCDD1, NCBP1, TMX3, ZFYVE27, PGAP4, REXO4, LMAN1, ENAH, LTA4H, FAR1, RAD23A, FPGS, SNX18, XYLB, CDK5RAP3, CIAO3, GPI, RETREG3, TRIM16, DENND1A, ACAD10, SNX4, RCN2, NT5DC1, CTPS1, ODR4, UBE3A, CCDC47, CCDC97, GBF1, FARSA, NCLN, CAMK2G, DNM3, DYNC1LI2, SPART, GRSF1, LPCAT4, ARHGEF7, YARS1, PFN1, OSBPL2, RAN, SEPTIN6, CPNE2, EXOSC9, PML, STIP1, XRCC6, PPP2R5B, MFN2, NONO, TF, SGPL1, PRMT1, MYOZ2, ACO2, EDC4, CTNNBL1, NUDCD1, HDAC3, KLC3, PTEN, PPM1G, RING1, CD2AP, TUBB4B, ESYT1, YWHAZ, CANX, ALDH2, MGAT2, G3BP1, DNM1L, PCYOX1, PEG10, PSME1, PPP2R5C, GTF2F1, GSS, PM20D2, OXR1, ITGAE, VPS45, ACSS1, IP6K1, NAMPT, PFKM, SRRM1, FBH1, SQSTM1, CPNE3, RBM42, PSMC4, IPO5, CAP2, GDI2, NT5DC2, DLAT, PDIA5, IRS2, VDAC3, CALCOCO2, SQLE, TERF2IP, MB21D2, BCLAF1, ATL3, DARS2, ELP3, DDX56, ATE1, PSME2, UMPS, HSPA9, DDX39A, RPN1, ASL, CPM, LRRC41, NUP54, MCM5, HSPA2, COG8, FASTKD2, AP2M1, PRPF4, PDCD4, SEC62, NMD3, NSFL1C, STAU1, TOM1, TBC1D24, COPS3, QRSL1, MARS2, P4HA2, SYNM, SERBP1, HPX, POGLUT3, ETFDH, DGLUCY, TBCC, MEAK7, FASTKD4, SNX30, YBX1, PPM1F, SIAE, RPS6KB1, CCT7, AP3D1, EPRS1, CCT4, XIAP, BST2, PGM5, CAPN2, NUCB1, APOA1, GORASP2, SPTLC3, PI4K2A, KARS1, IKBKG, RANGAP1, BAG6, KRT10, HERPUD1, PPIA, STAM2, PHGDH, ALG1, DCAF10, NPLOC4, NCAPH, KATNAL2, AP3B1, KATNA1, PLD1, SMU1, BTD, NUP50, RNF14, DYNC2I2, SYMPK, SNX9, ILF3, FLAD1, GLB1, LRRC1, PDP1, G6PD, TNPO3, GALNS, ERBIN, TNS3, SPPL2A, WBP4, LEMD3, ADAT1, GK2, UBQLN4, TRAF2, PDIA6, PPP2R1A, ACTR3, MTHFD1, ATP6V1B2, PSMD4, TM2D2, DHCR24, PCBP2, CYP27A1, MAGEC1, STK24, EIF2B3, ARHGAP18, CYP11A1, EPM2AIP1, PPP4R2, ATP6V1A, PRKAA1, MCM3, RUFY3, MPP2, GBA1, BLMH, EIF4A2, SMAP1, PHF10, KPNA6, ME2, ALDH1B1, SH3GL1, CCDC91, SEPTIN9, PIP4K2B, AMPH, ALDH1A1, LUC7L3, NELFB, GSDMC, TMEM102, PANK2, COASY, DNM2, ABCB11, NINL, CHKA, PSAP, IDH1, SETD3, EIF4G1, ALDH18A1, ATXN2L, GLB1L2, CDC50A, TXNDC15, CSE1L, RUNDC3B, PPP3CA, ANXA6, EEF1G, SNTB2, PTPN9, AGFG1, ALDOA, LRCH4, HSD17B4, LETM1, SCAMP3, RBM12, COG5, LIPE, COPB1, CPNE1, CNDP2, GOLT1B, PANK1, POR, OXSR1, PRDX6, HDAC1, CTU2, CCT3, GLUD1, SF3A2, TTC4, HS1BP3, RTN4, SEPHS2, ARHGEF17, OXCT1, TRIM4, OSBPL9, PC, NUCB2, PDIA4, SKP2, TRMT6, MCMBP, SLC2A1, MPC1, RAD23B, PRCP, FAM114A2, MAPKAP1, PLIN3, TBCEL, HTATSF1, RPS6KB2, LDLR, PARN, HNRNPM, DCTN2, TM9SF3, SEC23B, SEC23A, CTBP1, AVEN, IFIT1, SERPINA1, PLRG1, FBXO7, MSTO1, AAMP, ATP6V1H, MANEA, GORAB, RAVER1, PABPC1, APPL1, NAGPA, POLD2, ECPAS, SPDL1, APEH, AP5M1, CCNB1, CDC23, IARS1, MRM3, UBA3, ACO1, RO60, GNS, DCP1B, PRRC1, CWC27, EPB41, LAP3, PAIP1, ATP5F1A, GTPBP6, NUDCD3, RNMT, NOP56, UBA2, OSBPL11, SORT1, CEP97, EXOC2, SERPINH1, GRB14, ZC3H15, TBC1D5, PSMD2, MCM7, SCAI, LIMCH1, ZC3HC1, ELP1, ZPR1, PRKDC, GART, ALDH3A2, NUB1, TFRC, GALNT2, SEPSECS, FARP1, RBM14, PSMD12, ADAM10, CHMP7, WDR13, MOSPD2, PGD, BECN1, WARS1, C5orf22, PPP2R5E, COG7, ARCN1, PDE2A, ABCD3, DCTN4, ADPGK, PACC1, FH, AHCYL1, PHAX, RAP1GDS1, DARS1, PTTG1IP, PMPCB, PREX2, NEFL, FKBP15, CRBN, SGSH, PPP2R5A, MAGEC2, GAPDH, PABPN1, YIPF3, ATP1A1, MTMR12, MDH2, UBR7, CPT2, EOGT, OSBP, SCARB1, GBE1, SEPTIN7, RIC8A, FOXRED1, KLC2, GNL1, STAMBP, CTNNAL1, HEXA, ASNS, NUP62, PRKAR1B, EIF3B, ARHGAP1, FLNA, ETF1, MCM6, UBE3C, RPS6KA3, SLC30A9, PDE12, PMPCA, UNC45A, HSD17B10, VIM, SDF4, RNH1, CYP2U1, TBC1D22B, TFDP1, AAAS, RABGEF1, LRPPRC, COPG1, NUP214, GABPA, DUS2, TP53BP1, LSS, GIT1, GIT2, NUSAP1, ATIC, HSPA4L, RPL4, NXN, LAMP2, SMYD5, GPS1, TRMT1, UBXN6, TSPYL1, VAV2, PXYLP1, EHD1, ARFGAP2, SCRN1, BYSL, MAOB, SF3B4, SNX6, DPYSL5, POLE2, IFT57, TOR2A, PDXDC1, CPVL, RRP9, NARS2, PFKFB3, SNX2, P4HTM, ASAH1, OAT, SCARB2, TOM1L1, MCCC2, GLUD2, GSR, CYP17A1, ZDHHC13, TKT, NUF2, ABAT, THRAP3, HSPH1, ALG11, PPP2R5D, ANXA11, TSPAN3, DUS1L, CTSC, EIF3L, GOLGA4, NDUFV1, RBBP7, ATXN10, LRRFIP2, DNAH14, PTPN1, RPL3, GTF3C5, HSPB1, NSUN2, HNRNPH1, GLMP, B3GLCT, RILPL1, COPG2, CHEK1, NASP, FAF2, NAP1L1, PLD3, CRAT, POLR3C, API5, THUMPD1, DCLK1, P4HA1, DDX46, PGM3, GSK3A, P4HB, TXNRD1, XPO4, SPTLC1, LEMD2, PPP4R1, C7orf25, PDIA3, NDRG1, CCT8, DDX19A, PAPSS1, NUP205, PRIM2, DPYSL3, CDC73, SCYL1, YME1L1, UBE2Q1, METTL14, PPM1E, CAND1, PRKAR2B, FKBP9, EIF4G2, DNAJC7, TLN1, LDHB, CYP51A1, UFM1, MPP1, SNX7, COPS2, CTSA, TMT1A, STK17A, EED, SAAL1, FKBP4, PPOX, TOM1L2, NCAPD3, TFG, KIF11, COQ8B, FKBP8, OSBPL10, PPP2R2D, NOC4L, CCT6A, DBR1, VPS4B, ZFC3H1, ARIH2, PAICS, PCCA, TTI2, NCOA2, ARL6IP5, SERINC1, CRMP1, MANEAL, CCT2, IFIT2, CEP43, PDCD6IP, PPM1B, TRMT61B, RRP8, GMPS, ATG12, GNAI2, PCCB, VCL, MYLK, STK38L, XPO5, PEPD, FASN, SYAP1, SKA3, PPP2R2A, AHCY, SNX27, TM9SF2, GXYLT1, SCFD1, CDH2, SEC31A, PDHX, PLS3, TUBA1B, GLMN, HNRNPU, NPC1, EIF2S2, ALDH9A1, ATP1B1, ATL1, ARHGAP17, SARS2, NT5C2, SIL1, GAPVD1, NDOR1, DPH2, MTMR1, PFKFB2, ATL2, TUBA1C, HADHB, DPP10, NHERF1, PABPC4, SUOX, KLHL42, GTF2E1, IRF2BP1, CCDC6, CAP1, XPNPEP3, CRLF3, PBX1, NECTIN2, TUBAL3, ALDH4A1, NNT, TRIM25, TRMT11, UEVLD, CTNNB1, TBCE, NPTN, SMAD3, AARSD1, MIF, TPBG, HEXB, DBNL, PAF1, DMAP1, PEX14, ADSL, PGK1, STK39, TOR1AIP1, ATG5, CD276, VAT1, ADD1, IFIT3, DDX47, ACSF2, PGS1, MAN2B2, UBA5, DCAF11, CPSF7, GANAB, PSMC3, WDR12, KIAA2013, ALDH5A1, DDX17, HSPA14, DYNC1LI1, PKMYT1, SRSF8, ALDH6A1, SH3GLB2, GCN1, PARP1, KPNA2, CD2BP2, DPYSL4, ABCF3, ATXN3, GOPC, ADH5, UGGT1, AGPS, STK26
Column: mmc2.xlsx-H295R-S1_50_kDa_Band-Unnamed_6
Caption: CYP11A1-Independent Pregn Proteomics-Dataset S1-JBC2

Genes (669): GJA1, GMDS, GSK3B, COPS4, BZW1, B3GAT3, KCTD9, PRR11, SORBS3, SHMT2, CAVIN1, SIRT2, HDHD5, SGCB, UROD, RPL22, CD109, ECI2, ILKAP, ZYX, NAA30, FDFT1, PDIA6, ARFGAP3, DFFA, COL6A2, FN1, CD82, GDI2, USF2, PCOLCE, PHC2, HADHB, WDR55, ALG1, TSLIG3A, CARNMT1, ALKBH1, CMPK2, CAP1, CS, DRG2, ACAT1, FLOT1, VAT1, PPP2R5C, PEPD, DLGAP4, CD276, ZFPL1, SCRN2, PRKACB, TMEM106B, ARMC6, SDF4, IVD, CTSB, PRMT1, BGN, HIF1AN, UBA1, RCN1, POGLUT1, NT5DC1, VASP, PGK1, PSMC3, TRAPPC13, AHSA1, SLC39A7, ALDH9A1, PLAUR, HOMER3, ANXA7, GLRX3, FBXO4, PSMD5, PPP1R8, ORC4, ALKBH5, NDRG1, RAB3IL1, STIP1, SERPINB1, AP3M2, ACTBL2, SNX8, NSDHL, WNT5B, PRKAR2A, BCCIP, NADK2, PRKCSH, ACAA1, DDX39A, SEPTIN10, PBX1, NDUFS2, HSPA4, SUCLA2, NELFE, FARS2, GLT8D2, SERPINI1, RNF126, PREB, PANK2, SUGT1, JUND, OTULIN, AAR2, PRKAR1A, PDHA1, EIF2S2, CCN4, PDLIM5, UQCRC2, DNAJB11, ALDOA, PRPSAP1, MINPP1, MRPS9, RCCD1, ASAH1, LAMP1, PRPF38A, YARS2, BROX, DHODH, UBE2Z, TUBB, TRNT1, ACTR10, SF3B4, CNDP2, PON2, ATP5F1A, QTRT2, CORO1C, LRRC42, HSPA9, MPI, SAE1, PDIA3, CKB, LUC7L2, EHD4, EPHX1, FAF2, DNAJA2, ALG11, NME7, GNAQ, F3, MTHFD1, IDH1, UBAC1, POFUT1, SQOR, AP3M1, TBC1D13, CASP2, INPP1, ACADSB, AMACR, SMAP2, WNT5A, HSD17B4, ARHGAP1, TRMT10C, STRAP, UBFD1, SETD7, ACOX1, NOL7, PROCR, UQCRC1, HNRNPAB, M6PR, NCLN, THBS1, TTC4, GLA, CTBP1, MAPK3, TIA1, ACTR1A, NECAP1, HSP90B1, DCTN2, PCBP1, MAT2A, RCC1, BORCS6, ASB6, CSNK1E, CCT6A, ITGB1, SERPINB2, PICALM, MAP2K2, AP1M1, COL6A3, GSN, FAS, FBXL20, ITM2B, ACAA2, UBL7, CCNB2, MVD, HM13, COPS3, ATP6V1H, EIF4A2, HNRNPF, FLAD1, APOB, LMCD1, MAP4, GLS, DNAJB12, C2orf69, GMPPA, ERLIN1, FLNC, PGD, PRKACA, ATP1B3, CCDC51, PSMC4, NDEL1, TIMM44, CRPPA, GALK2, ORC5, PCYT2, DNAAF10, PHF6, MBNL1, TFRC, ADSS2, ETF1, AURKA, EPHB2, ACOT9, NFKBIB, AP4M1, PSAT1, CCT4, TOR3A, GFUS, ERLEC1, TFG, PDLIM7, HLA-C, CHST14, LRP10, AKT1S1, CMAS, BZW2, CALR, DDRGK1, ADSL, NFKB1, AZI2, GCDH, STX18, TDO2, TUBB8, CEP41, UBLCP1, MYG1, BCKDHA, CRTAP, EEF1D, SUCLG2, TRUB1, GGH, NDRG2, DIPK2A, RBBP7, EIF4A1, PTBP1, FH, DNAJA3, UBE2J1, YBX1, L2HGDH, TBL2, PIP4K2A, MAP2K1, TMEM119, ACAT2, HOMER2, GMPR2, RACK1, MAPKAPK2, PELO, NFS1, GLUL, SCRN1, FECH, GIPC1, PHAF1, TWF2, OXSM, TMOD3, PRDX6, GLT8D1, LDHB, L3HYPDH, FCGRT, TUFM, SEPTIN5, AHNAK, CDV3, TMEM179B, WARS1, LDHA, ERI1, FEN1, KYAT1, RNH1, PPID, EXOG, BUB3, BPNT2, TSC22D4, MOCS3, PLS3, DAZAP1, IDH3B, PDCD2, TRMT5, SLC25A24, SAP30BP, RARS1, VRK1, CFL1, FDXR, STK17B, PTPN1, ILF2, DAG1, ATXN10, PPM1B, PA2G4, DHRS13, PPME1, NUDC, PHAX, RCC1L, SH2D5, SERPINB6, EIF4G2, GNAI2, ACY1, PRPSAP2, KYAT3, ERAL1, ALDH3A2, DNAJB2, RPL4, HNRNPM, SMS, PLBD2, SMYD5, SYPL1, MRPL38, COL12A1, HSPBP1, AGK, HNRNPD, ENO1, ITGA11, NANS, IDH2, SNX6, CD63, SERPINH1, TSPAN3, MFGE8, SCRN3, SYT11, GNA11, ACTR3, UFD1, HSPD1, CFAP36, TRIP13, SERPINF1, EIF3G, P4HA2, P4HA1, CHKB, PABIR1, NUP43, TTPAL, TAPBP, SERPINB8, SMU1, P4HB, TRIP6, WDFY1, ARMC9, PHGDH, PARVA, FLNA, MRPL37, SSB, ERGIC2, XXYLT1, CCT3, ECSIT, CALD1, RCN3, TLN1, TMX4, METAP1, ADA, ZFTRAF1, GDPGP1, CAPG, PSMD13, CCT2, VPS26A, ACTG1, CNP, SCCPDH, QKI, SH3GL1, NUDT9, SEC14L2, GMPPB, POLR1C, PRDX1, BSG, NHERF2, CCN1, G6PD, CDC42EP4, ACADM, BCL2L13, AKR1A1, TSLIG3B, KPNB1, NDRG3, CSK, LRRC59, PIP4K2B, PSMD12, APTX, PDCD2L, STX5, HARS1, STEAP3, TCEAL4, MRI1, PAIP1, ARMCX1, VCL, TKT, HLA-B, IKBIP, OSCP1, IMPDH2, EEF1G, GPN1, SH3GLB1, MXRA7, TIAL1, COPS2, FAH, ERP44, UBA2, LAMP2, EIF3F, ASS1, TM9SF3, HNRNPH1, HDAC3, PDK3, VTA1, CRYZL1, BAG5, LAP3, ARB2A, NXN, NAP1L1, NLE1, COPB1, RRM2, SERPINE1, CTTN, HDGF, SEPTIN7, CYP51A1, DLST, BPNT1, PAWR, WDR59, DHPS, SPTLC1, ALDOC, DCLK1, OAT, HMBS, GALK1, NSFL1C, BABAM1, ERLIN2, RABEPK, NCK1, CANT1, LUC7L, PHLDA1, GPNMB, CLIC1, TBCC, AHCY, ABHD12, DNAJB1, HNRNPA3, EIF3H, CTSD, CASP9, UBA3, GTPBP10, C6orf89, DPYSL2, ITGA6, PTPN2, PLIN3, PARVB, CIAPIN1, PAICS, WDR77, SHPK, ZCCHC3, LRPAP1, CYP20A1, NCEH1, ENG, CDC123, BNIP2, COL6A1, STOML2, PBK, GAPDH, LANCL2, ACTR1B, ATXN3, WDR18, WBP2, ZFP36L1, PMPCB, SEPTIN9, BCAT1, TMEM43, ANXA5, RNPS1, TUBA1C, RTCA, IST1, NFYC, ATP6V1C1, USF1, YJU2, AARSD1, IGBP1, ZFAND6, TARDBP, TEX264, IMPACT, DCPH1, SUMF1, EPHA2, CDC37, TNFRSF10B, ALG2, HSDL2, PSMD11, PIGK, LPXN, SORD, BLMH, RPP40, TPST1, GOT1, NDUFAF7, MAPK1, MAPK12, HAT1, PARS2, PUS1, CTH, PANX1, SNX7, PSMC5, TSR3, RPL3, SMYD3, SCLY, CASP4, CALU, RUSF1, POLDIP3, ELP4, NDE1, DAP3, HDAC8, CD44, EDIL3, PSMD6, ARFIP2, SLC25A46, SCAMP3, SERPINE2, ARFIP1, TXNDC5, PSMC6, C17orf75, ASCC1, OLA1, ATL3, APMAP, SHARPIN, SCP2, QTRT1, PSMD7, PPM1A, UBXN1, NPM1, JMJD6, HSPH1, NUDT19, AMDHD2, ARFGAP1, FBXO22, PLEKHA2, PCBP2, TMPO, ITGA5, VPS37A, GTF2H4, MRPS27, SNUPN, COL1A2, CRKL, CTSL, KTI12, HADHA, GANAB, BCS1L, ZC3HAV1, KRT1, ADK, CNN3, MAEA, VIM, ABHD5, TTC1, TRIM59, HLA-A, DRG1, SEPHS1, PPP2R2A, TTL
Column: mmc2.xlsx-MGM-1_40_kDa_Band-Unnamed_6
Caption: CYP11A1-Independent Pregn Proteomics-Dataset S1-JBC2

Genes (607): LUZP1, ITGB1, ZNF787, TRAF2, GSDME, KPNA6, CDC123, MARCKS, VPS4A, SERBP1, ERP44, PDHX, TUBB, API5, PDIA6, CDK14, ODR4, UEVLD, HSP90B1, SERPINI1, HNRNPH1, IKBIP, PPM1F, GNS, CD82, EPHX1, PML, CORO1B, SEPTIN7, PDIA4, F3, PANX1, RASSF8, NT5DC3, TRIP6, PPP5C, CDH11, GLS, M6PR, LAP3, ST3GAL4, SNX16, CPNE1, MLKL, MLYCD, CYP51A1, DLD, EIF4A1, STK17A, ATP5F1B, SNX30, MGAT2, CDC42EP4, CDC50A, FKBP8, EIF3G, SRP54, PTBP1, ENDOD1, RBM14, GART, SH2D4A, SNX1, PPP2R5C, OAT, PIP4K2C, CDC37, SYAP1, TTC38, CALD1, ACTG1, TIA1, PPP2R1A, IFIT1, HNRNPM, NAPRT, BSG, ACTN1, CAP2, PTGIS, ASPH, GPS1, IFIT2, C5orf15, GDI2, ASL, PLS3, YBX1, WDR13, SQSTM1, HNRNPF, UBR7, CCT5, STK26, DYNC1LI1, NXN, ERGIC3, NASP, COL12A1, POFUT2, NCK1, LRRFIP2, PGK1, PM20D2, CEP44, VASP, FAR1, FLOT1, MAPKAPK2, ANKMY2, PARVA, EDIL3, FH, ITGA6, ENTR1, SEPHS2, RBBP7, ATP6V1B2, GSN, RBCK1, DDX47, LAMP1, LIPA, TUFM, PRKAR2A, VIPAS39, RAD23A, EIPR1, PDIA3, RING1, CSK, PIP4K2A, JMJD6, UBA5, GPNMB, IMPDH1, XRCC4, SAMM50, ATG12, TRIT1, DNAJC3, NSFL1C, PSMC4, DCBLD2, RAP1GDS1, TGFBI, RBBP4, APEH, ACOT9, SNX21, BLMH, LPCAT1, SQOR, SHMT2, NUDC, HSPD1, RILPL1, ENG, TTYH3, HARS1, CASP1, SCRN1, NSUN6, TUBA1C, RUVBL1, UMPS, EIF2B3, PRRC1, LDHB, CCDC97, EARS2, UBE2Q1, DARS1, ATXN10, MRPS30, COPS2, DBT, COPB1, PSMD4, ASNS, IP6K1, HSPB1, EGLN1, RACK1, HSPA14, RNH1, PSMC5, RARS2, VPS4B, CCT3, ZFP36L1, LMO7, PFKFB2, CPNE3, LSM14A, HGH1, FBLIM1, CTSD, NUCLEOLIN, TUBA4A, ADPGK, CSTF1, NAP1L4, CCDC85C, GPI, DLST, NT5DC1, HAUS8, CDC20, NFKB1, TRIM4, TANK, RABGGTA, KPNA2, FUCA1, GSDMD, FDXR, PPP2R2A, TGFB1, EIF3F, YARS1, CRTAP, PUS3, CCT7, TP53, PACSIN3, PIP4K2B, ANXA1, DBNL, NPTN, PALLD, FEN1, VCL, GABPB1, APOB, SNX17, EIF4A2, LMAN1, DPP7, IRF3, STAMBP, RBM17, PMPCA, LEMD2, VIM, EIF4G2, DYNC1LI2, XRCC6, CCT2, NOB1, ALDH1B1, SMARCE1, ANXA7, DEK, GPT2, ASAH1, IDH1, SMU1, PMPCB, PTGFRN, TTI2, DPYSL2, PLD3, MPP1, ATXN2L, BAG5, CCNA2, CAVIN1, NARS1, ARHGAP1, TLN1, LRRC14, HS1BP3, GXYLT1, SF3B4, CD109, LPXN, NT5DC2, NUF2, CCT4, ATP6V1A, IFRD1, STAU1, HLA-A, ATP5F1A, PI4K2A, WARS1, ALDH9A1, HADHB, NUCB2, HLA-C, MKRN2, SCLY, GRWD1, CKAP4, CDC42EP1, ALDH7A1, AZI2, POLR3D, LRP12, IMPDH2, TACC1, SNX15, AHCY, SH3GL1, RPA1, ADSS2, ITPRIPL2, ARF4, TTC4, CEP43, MAT2A, RPL4, HSPA4, AAMP, PSMD5, SNX6, IFIT5, CD2BP2, ABHD16A, SEPTIN11, CNOT11, ARFIP1, MB21D2, G3BP1, HARS2, FKBP4, GRSF1, PSMC1, ACTR3, RPL18A, RPN1, GAPDH, PSMC3, PRKAR1B, CEP41, MXRA8, LYAR, TOR1AIP1, DNAJA2, OXCT1, ZC3HAV1, SERPINH1, HDAC3, PLEKHO1, AGFG2, FEZ2, ALDH5A1, SEPTIN6, THBS1, CAMK2D, PSMD12, XIAP, PPME1, ARCN1, TMEM237, UAP1L1, TUBA1B, CNDP2, CORO1C, TUBB4B, HMGCS1, PCOLCE, LMCD1, ETF1, ATG5, STK24, PDLIM7, PCYOX1, RNF146, VAT1L, HNRNPH2, ALDH3A2, WWTR1, XYLB, GSK3A, ANPEP, SSB, FLAD1, PGD, BNIP2, SIL1, SNX8, PAICS, COQ8B, RRP1, UBA2, EIF5, KPNB1, POLD2, CALU, SERPINE1, YBX3, B4GALT1, PRDX1, NDUFV1, PRKCSH, CCT6A, NHERF1, COL6A2, PABPN1, MINPP1, PDLIM5, TPST1, TAF7, CAP1, KCMF1, PCCB, STIP1, NNT, PCBP2, CYP4V2, GLT8D1, SGPL1, FOXRED1, HSDL2, IFT38, LUC7L2, DNPEP, CTSA, GORAB, HSPH1, ALDH6A1, DAPK3, DKC1, APMAP, PLOD3, NCK2, COL6A1, PEPD, SEPTIN10, CTBP1, GANAB, MRM3, KHSRP, SCPEP1, TXNDC5, DDX49, TKT, RTN4, LSM14B, ENO1, PHAX, TXNRD1, UFSP2, THUMPD1, PRKAR2B, PPP2R5E, NCLN, DPYSL3, MAP4, SARS2, LPCAT4, P3H1, C7orf25, SCRN3, WDR1, CD47, SCP2, NPM1, NAP1L1, SDF4, BIN1, CRLF3, FLNA, LACTB, CLPB, RIOX2, HOMER3, RCN2, RCN1, RNF14, MEAK7, BCL2L13, G6PD, GSS, THAP11, TRIP13, PHGDH, UBA3, TRMT5, KPTN, SMPD1, POLDIP3, PSMD3, EIF3E, ATL1, ATP1B1, ILKAP, ACOX1, EIF2S2, HEXA, SCAMP3, USP3, ZYX, NPEPL1, UQCRC1, RBMS1, CALCOCO2, GOPC, ADSL, TGFB1I1, ITGA5, TM9SF3, ALDH2, TMX3, NMD3, RBM22, PTPN1, GSR, CYP27A1, PPOX, POR, SH3GLB2, WDR12, ULK3, TPP1, FN1, SKIC2, TSC22D4, GLA, PA2G4, PEX13, CD276, SHPK, HSPA9, POMK, NOC4L, TRIM21, TMEM119, DDI2, ATL3, SEC62, LRRFIP1, PRKAR1A, TBCEL, CARS2, VPS37A, COL1A2, GXYLT2, SPTLC1, PDP1, CD63, ADH5, CCT8, PPP3CC, BYSL, NUDCD3, UXS1, RBM34, ZNF830, HNRNPD, ARFGAP1, LOX, SRSF6, TOM1, PLIN3, NUFIP2, RNF113A, CALR, DCPH1, DCTN2, FAF2, CCNB1, P4HB, PAIP1, VAT1, PICALM, CPVL, ERLEC1, PLIN2, RBMS2, B4GAT1, SUCLG2, TUBB2A, RCC2, EEF1G, CCM2, EIF2B4, NDRG1, HDGF, DPH2, TFRC, FUBP1, SHMT1, PDLIM4, RRP9, SH3KBP1, TUBB6, LPP, TRIM28, SETD7, HEXB, ATP6V1H, TMPO, AARSD1, ANXA11, UBXN6, AURKA, FBXW9, ST3GAL1, SNX4, ARMC6, BGN, SMAP2, DDX39A, PRIM1
Column: mmc2.xlsx-MGM-1_50_kDa_Band-Unnamed_6
Caption: CYP11A1-Independent Pregn Proteomics-Dataset S1-JBC2

Paper: PMC9278081 (part 1 of 2)
